Paper: PMC5025450
Source: Rummagene, which extracts columns of genes from supplementary tables. Genes are given as human symbols even where the study used another organism, and not in the table's order.

Column: fgene-07-00162.nxml--Protein
Caption: Table **2**  Mitochondrial proteins with defined roles in the nucleusTFAMATFS-1CLK-1/COG-7Fumarase/FHPDCNfs1MNRR1AIFHIGD1A
Genes (5): AIFM1 PDC TFAM HIGD1A CHCHD2
